Gene lists read by software from the paper's tables and supplementary files (Rummagene). Names were converted to human gene symbols, whatever the organism studied; row order is not kept.

Genes (13): PTF1A NEUROD1 HNF1B GCK KCNJ11 HNF1A FOXP3 HNF4A GLIS3 ABCC8 PDX1 INS EIF2AK3
Column: v1.xml-Table_1-Gene

Paper: PMC5890906
